Paper: PMC13604109
Gene lists read by software from the paper's tables and supplementary files (Rummagene). Names were converted to human gene symbols, whatever the organism studied; row order is not kept.

Column: v1.xml-Table_1-Antibody
Genes (8): ACSL4 ALOX5 FTH1 GPX1 GPX4 NOX4 SOD1 SOD2
